Source: Rummagene, which extracts columns of genes from supplementary tables. Genes are given as human symbols even where the study used another organism, and not in the table's order.

Genes (21): ASIP CKM COX4I2 EDNRB GYS1 KIT LAMA3 LAMC2 MC1R MSTN MYO5A PDK4 PMEL PPIB PRKDC RYR1 SCN4A SLC36A1 SLC45A2 STX17 TRPM1
Column: 1471-2164-13-78.nxml--Gene
Caption: mutations of known diseases and for SNPs associated with various traits in horses (Table **4**)  Analysis of genetic variants for known traits and diseasesTRPM1PPIBMYO5AMC1RKITPDK4LAMC2PMEL17LAMA3DNAPKRYR1CKMGYS1SCN4ASLC36A1EDNRBMSTNSLC45A2COX4I2ASIPSTX17

Paper: PMC3309927
